Paper: PMC7704644
Gene lists read by software from the paper's tables and supplementary files (Rummagene). Names were converted to human gene symbols, whatever the organism studied; row order is not kept.

Column: 41467_2020_Article_19588.nxml--Gene
Caption: sharing (average number of IBD segments per pair across UK postcodes in the past **1**)  Comparison between association analysesIL33GP1BATUBB1HBBKLF1ASXL1KALRNIQGAP2GMPR
Genes (9): HBB KLF1 KALRN GMPR GP1BA IQGAP2 IL33 TUBB1 ASXL1
